Gene lists read by software from the paper's tables and supplementary files (Rummagene). Names were converted to human gene symbols, whatever the organism studied; row order is not kept.

Genes (11): CD33 LAMP1 ANPEP CD19 CD14 MRC1 CD8A CD28 CD4 CEACAM8 PTPRC
Column: pone.0156293.s004.docx-0-Antibody
Caption: paraformaldehyde. Catalog numbers, antibody clones, fluorochromes, and companies are described for all antibodies in **S1 Table**  Sourcing information for antibodies used.(DOCX)  Click here for additional data file

Paper: PMC4883784
